Paper: PMC8595035
Gene lists read by software from the paper's tables and supplementary files (Rummagene). Names were converted to human gene symbols, whatever the organism studied; row order is not kept.

Column: 9966427.f1.docx-0-ABCA4
Caption: The supplementary material for this article can be found online. Supplemental Figure 1: visual field and mfEGR of cases 1, 2, and 3. Supplemental Figure 2: FVEP of cases 1, 2, and 5. Supplemental Figure 3: RPGRIP1 protein structure diagram and analysis of variation conservation. Supplementary Table 1: 195 inherited retinal disease genes analyzed by targeted NGS diagnostic testing  Click here for additional data file
Genes (22): RCBTB1, PDE6H, ARL2BP, CFAP410, AIPL1, ABCB6, ARL6, ABCC6, AHR, NYX, GNB3, BBS12, ARL3, FZD4, ADIPOR1, ARHGEF18, AGBL5, BBS1, BBS2, BBS10, IFT38, CNGB3

Column: 9966427.f1.docx-0-BEST1
Genes (16): CERKL, CPLANE1, CNNM4, DTHD1, POC1B, ITM2B, TIMM8A, CFH, GPR179, CACNA2D4, CA4, CYP4V2, CDH3, GUCA1A, C1QTNF5, CTNNA1

Column: 9966427.f1.docx-0-DHX38
Genes (16): EYS, CDHR1, CNNM4, HK1, FAM161A, LRP5, ABHD12, EFEMP1, OAT, GDF6, GRK1, GNAT1, DRAM2, PITPNM3, HMCN1, RAB28

Column: 9966427.f1.docx-0-IMPG1
Genes (20): LCA5, IMPG2, CDH23, KCNV2, GRM6, MAK, RAX2, RIMS1, KCNJ13, RS1, KIZ, LRAT, MFSD8, KIAA1549, CEP78, NEUROD1, RB1, MKKS, OPN1LW, GUCY2D

Column: 9966427.f1.docx-0-NR2E3
Genes (20): PROM1, POMGNT1, NRL, PRPF8, UNC119, PRPH2, OFD1, ASRGL1, CEP78, PRPF3, SLC4A7, TSPAN12, BBS9, LRIT3, PRDM13, OTX2, IQCB1, CEP250, PDE6A, GNAT2

Column: 9966427.f1.docx-0-RDH12
Genes (16): SAMD11, SAG, CNGA3, RBP4, KIF3B, ADAM9, RP1L1, SLC24A1, CIB2, TTLL5, IFT81, RP1, RPGR, RPGRIP1L, NMNAT1, RP2

Column: 9966427.f1.docx-0-SNRNP200
Genes (20): CNGB3, ATF6, CCT2, TTC8, TOPORS, ZNF408, USH2A, CAPN5, PDE6C, CABP4, RD3, VCAN, CACNA1F, USH1G, TULP1, USH1C, TRPM1, TIMP3, ZNF513, MAPKAPK3
